Paper: PMC11172568
Gene lists read by software from the paper's tables and supplementary files (Rummagene). Names were converted to human gene symbols, whatever the organism studied; row order is not kept.

Column: ijms-25-05805.nxml-Table_1-Hormones; ijms-25-05805.nxml-Table_2-Hormones
Genes (5): AMH, BRD2, INSL3, PLOD1, TBXT
